Gene lists read by software from the paper's tables and supplementary files (Rummagene). Names were converted to human gene symbols, whatever the organism studied; row order is not kept.

Genes (8): BATF GATA2 MITF IRF8 GATA1 SPI1 STAT6 ATF3
Column: falgy-02-679121.nxml--Unnamed_0
Caption: the development of mast cells and the regulation of genes within mature mast cells. **Table 1**  Mast cell phenotypes in transcription factor mutant modelsGATA1GATA2EhfPU.1MITFBATFSTAT5IRF8ATF3STAT6

Paper: PMC8974754
